Paper: PMC4791274
Gene lists read by software from the paper's tables and supplementary files (Rummagene). Names were converted to human gene symbols, whatever the organism studied; row order is not kept.

Column: oncotarget-06-43881.nxml--Kinase
Caption: PRT062070 is a novel orally available small-molecule ATP-competitive inhibitor that demonstrates inhibition of SYK, JAK**1**  Activity of cerdulatinib against selected kinases, and their expression in normal LN and lymphoma tissuesTYK2MST1ARK5MLK1FMSAMPKJAK2JAK3TBK1MARK1JAK1PAR1B-αTSSKMST2GCKJNK3RSK2RSK4SYKCHK1FLT4FLT3RETITK
Genes (21): RPS6KA3 NUAK1 STK3 RET GCK ITK RPS6KA6 FLT4 CSF1R JAK1 JAK3 CHEK1 SYK MAPK10 FLT3 MST1 TBK1 JAK2 MAP3K9 MARK1 TYK2
